Gene lists read by software from the paper's tables and supplementary files (Rummagene). Names were converted to human gene symbols, whatever the organism studied; row order is not kept.

Genes (7): INAVA, PRDM1, TNFAIP3, CXCL5, NCF4, PTGER4, IL12B
Column: v1.xml-Table_2-Candidate_Locus

Paper: PMC6023617
